Paper: PMC9886283 (part 32 of 238)
Gene lists read by software from the paper's tables and supplementary files (Rummagene). Names were converted to human gene symbols, whatever the organism studied; row order is not kept.

Column: Table1.XLSX-target_module_up_symbol-Unnamed_207
Caption: Click here for additional data file
Genes (2441): AACS AAGAB AAMP AATF ABCA5 ABCA7 ABCB6 ABCC10 ABCC2 ABCD1 ABCE1 ABHD4 ABHD6 ABRAXAS2 ACAA1 ACACA ACAD10 ACADS ACADSB ACAT1 ACBD4 ACLY ACO1 ACOX3 ACSL3 ACSL5 ACTN3 ACTR1B ACTR6 ACVR1 ACVRL1 ACYP1 ADA ADAM10 ADAM30 ADAM8 ADAMTS5 ADAMTS6 ADAMTSL2 ADAMTSL4 ADAP2 ADAT1 ADCY7 ADCY8 ADGRA3 ADGRB2 ADGRE2 ADGRE5 ADGRG1 ADH1A ADM ADRB2 ADRM1 ADTRP AEBP1 AFG3L2 AGBL5 AGFG2 AGL AGPAT1 AGT AHCY AHSA1 AIRIM AK2 AKAP1 AKAP17A AKAP3 AKAP6 AKAP7 AKAP8L AKAP9 AKR1B1 AKR7A2 AKT1 ALAS1 ALDH1B1 ALDH3B1 ALDH5A1 ALDOC ALMS1 ALOXE3 ALPL AMDHD2 AMOT AMPD1 AMPD2 ANAPC13 ANGPT2 ANGPTL2 ANK3 ANKRD11 ANKRD2 ANKRD28 ANKRD6 ANKZF1 ANO10 ANO2 ANO3 ANP32B ANP32E ANTKMT ANXA5 AOC3 AP2B1 AP2S1 AP3D1 AP3S1 AP4E1 AP5Z1 APBA2 APBB1 APBB1IP APOBEC2 APOBR APOE APPL1 ARF1 ARF4 ARF5 ARFGAP2 ARHGAP1 ARHGAP11A ARHGAP12 ARHGAP19 ARHGAP24 ARHGAP25 ARHGEF10 ARHGEF7 ARID3B ARID4B ARID5B ARL14 ARL4C ARL4D ARL6IP1 ARL6IP5 ARMC6 ARMCX1 ARPC1A ARPC5L ARPP19 ARSB ARSJ ARVCF ASAP1 ASB9 ASCC3 ASF1B ASTE1 ASTN1 ATAD2 ATAD5 ATF3 ATF4 ATG13 ATG4A ATG9A ATN1 ATP13A1 ATP13A2 ATP2B3 ATP2C1 ATP5F1A ATP5F1D ATP5IF1 ATP5MC2 ATP5MF ATP5PF ATP6V0A1 ATP6V0B ATP6V1C1 ATR ATRNL1 ATXN2L AUNIP AUP1 AVL9 AVPR1A AXIN1 AXL AZIN1 B3GALT2 B3GALT4 B3GAT3 B4GALNT1 B4GAT1 BACE1 BAIAP2 BAZ1A BBS10 BBS7 BCAS1 BCKDHB BCL2A1 BCL3 BCL7B BCL7C BCLAF1 BDNF BECN1 BEND5 BEST1 BEX4 BGN BICDL1 BIN3 BIRC5 BLMH BLVRA BMI1 BMP1 BMP4 BMPR2 BMS1 BNC1 BORCS6 BPNT2 BRAP BRD8 BRD9 BRSK2 BRWD1 BSDC1 BSPRY BTAF1 BTBD1 BTD BTN2A1 BUB1 BUB3 BUD23 BUD31 BYSL BZW1 C11orf24 C11orf68 C19orf53 C1GALT1C1 C1R C21orf91 C2CD2L C2CD3 C2orf68 C2orf72 C3orf18 C6 C6orf47 CA10 CA14 CA2 CA5B CAB39L CABP1 CABYR CACFD1 CACNA1I CACNG2 CACNG3 CAD CADM1 CALM3 CALY CAMK4 CAMTA2 CAPN1 CARD10 CARD9 CARHSP1 CARS1 CASP10 CASP4 CASP5 CASP7 CASS4 CBFA2T2 CBFA2T3 CBFB CBLB CBR4 CBS CBX1 CBX3 CBX4 CBX7 CBX8 CCDC15 CCDC177 CCDC186 CCDC28A CCDC59 CCDC85B CCDC90B CCHCR1 CCL2 CCL21 CCNA2 CCND1 CCND3 CCNF CCNG1 CCRL2 CCSER2 CCT3 CCT4 CCT7 CCT8 CD151 CD1E CD28 CD36 CD40 CD52 CD55 CD68 CD81 CD84 CDA CDC123 CDC14A CDC25A CDC25B CDC34 CDC42 CDC42BPA CDC45 CDCA3 CDCA4 CDCP1 CDH13 CDH2 CDH8 CDIP1 CDK1 CDK10 CDK12 CDK18 CDK2 CDK2AP1 CDK5R1 CDK5RAP1 CDK6 CDK7 CDK9 CDKAL1 CDKL3 CDKN2AIP CDKN2D CDKN3 CEACAM1 CEBPD CEBPZ CELSR1 CEMIP2 CENPA CENPN CEP112 CEP131 CEP162 CEP170B CEP295 CEP68 CEP72 CERK CERT1 CES1 CETP CFAP20 CFAP46 CFDP1 CFI CFLAR CHAD CHCHD3 CHD5 CHEK2 CHERP CHKB CHM CHMP4A CHORDC1 CHPF CHPF2 CHRNA10 CHST1 CIAO3 CILK1 CIRSR CIT CKMT2 CKS1B CKS2 CLASP2 CLCN2 CLCN5 CLDN7 CLEC2B CLK3 CLK4 CLNS1A CLPX CLSTN2 CLTA CMA1 CMC2 CNGA1 CNIH1 CNIH3 CNKSR1 CNKSR2 CNNM2 CNOT8 CNPY3 CNTNAP2 COA1 COASY COIL COL1A2 COL4A5 COMMD8 COMT COPA COPS2 COPS5 COQ3 CORO2B COX11 COX6A1 CPA4 CPEB1 CPED1 CPLANE1 CPSF7 CPT1A CPTP CPVL CRBN CREG1 CREM CRIP1 CRLF1 CRY1 CRYBG2 CRYBG3 CSE1L CSF1 CSF2 CSGALNACT1 CSK CSNK1G1 CSNK1G2 CSTA CTBP2 CTC1 CTDSP1 CTLA4 CTNNAL1 CTNNBIP1 CTNND1 CTNND2 CTRL CTSA CTSD CTSF CTSS CUEDC2 CUL1 CUL7 CUL9 CXCR4 CXCR6 CYB5A CYBRD1 CYFIP1 CYP2D6 CYP2E1 CYP46A1 CYP4F11 CYREN CYRIA DAG1 DAGLA DAP3 DAPK1 DAPK3 DAPP1 DARS1 DBF4 DBF4B DBI DBT DCAF1 DCAF16 DCAF17 DCAF6 DCK DCLK2 DCTD DCTN1 DCXR DDAH2 DDR1 DDX1 DDX11 DDX17 DDX18 DDX31 DDX42 DDX43 DDX5 DDX50 DDX54 DDX6 DEGS1 DEK DELE1 DENND2D DENND4C DENND5A DENND6B DENR DESI1 DESI2 DFFB DGCR2 DGKG DHFR DHRS1 DHRS3 DHX15 DHX35 DHX58 DHX8 DIPK2B DIRAS3 DKC1 DKK1 DLEC1 DLG2 DLG3 DLGAP5 DLX5 DMAC2L DMD DMTF1 DMXL2 DNAAF5 DNAH6 DNAI4 DNAJA1 DNAJA2 DNAJB1 DNAJB12 DNAJB14 DNAJB5 DNAJB9 DNAJC10 DNAJC13 DNAJC17 DNAJC2 DNAJC3 DNAJC4 DNAJC9 DNASE1 DNASE1L1 DNM1 DOCK4 DOK3 DOLK DPP3 DPP4 DPY19L1 DRC3 DSC2 DSCAM DSE DSTYK DUSP10 DUSP4 DUSP5 DUSP7 DUT DXO DYM DYNC1I1 DYNC1I2 DYNC1LI2 DYNC2I1 DYNLRB1 DYRK3 DYRK4 E2F1 E2F2 E2F4 E4F1 EBNA1BP2 ECD ECH1 EDEM1 EDEM3 EDF1 EDNRB EEA1 EFCAB11 EFCAB14 EFNA1 EFNA4 EFNA5 EFNB2 EFNB3 EGF EGR1 EHD1 EIF1AX EIF2B2 EIF2B3 EIF2B4 EIF2D EIF2S3 EIF3A EIF3F EIF4A1 EIF4A3 EIF4B EIF4EBP1 EIF4G2 EIF5A2 ELF1 ELK3 ELOC EMC2 EMC8 EML1 EML3 EMP3 EMSY ENAH ENDOG ENO1 ENOSF1 ENPP4 ENTPD1 ENTPD4 ENTPD7 EOLA2 EPAS1 EPHB1 EPOR EPRS1 ERAP2 ERBB4 ERC1 ERCC5 ERG28 ERICH1 ERLIN1 ERN1 ERO1A ESD ESPL1 ESRP1 ETF1 ETFDH ETS1 ETV3 EVL EXO1 EXOG EXOSC7 EXOSC8 EXOSC9 EXT2 EYA2 F10 F8 FABP5 FADS1 FAIM FAM107A FAM110B FAM111A FAM120A FAM13A FAM171A1 FAM193A FAM222B FAM234B FAM8A1 FASTKD4 FASTKD5 FBN1 FBXL12 FBXL15 FBXL4 FBXL7 FBXO11 FBXO28 FBXO7 FCER1A FCER1G FCGBP FCHO1 FEM1B FEN1 FERRY3 FEZ2 FFAR3 FGD1 FGF14 FGFR2 FGFR3 FGGY FIG4 FILIP1L FKBP14 FKBP15 FKBPL FLI1 FLII FLNC FLT3LG FMO4 FNBP1L FNDC3A FOXA1 FOXC2 FOXF2 FOXG1 FOXJ3 FOXN3 FOXO3 FOXO4 FRK FRS2 FRY FTO FUBP1 FXR2 FZD1 FZD4 FZD6 GAB2 GABARAPL2 GABBR2 GABRA1 GABRA4 GABRD GABRG2 GADD45A GADD45GIP1 GAGE1 GALE GALNT1 GALNT2 GALNT3 GALNT7 GALT GAP43 GARRE1 GAS7 GATA3 GATA4 GCHFR GCK GCKR GCLM GDAP1 GDAP2 GDI1 GDPD2 GDPD5 GFER GFOD1 GFPT1 GFUS GGNBP2 GGT1 GID4 GIGYF2 GINS3 GIPC1 GJA5 GLE1 GLI2 GLI3 GLRX GLRX3 GLRX5 GLT8D2 GMDS GMFB GMFG GMPS GNA13 GNAL GNAZ GNB2 GNB5 GNG10 GNG12 GNG3 GNG5 GNL2 GNL3 GNRH1 GOLGA3 GOLGA4 GOLGA7 GOLM1 GOSR2 GPALPP1 GPATCH2L GPATCH8 GPC1 GPD2 GPER1 GPLD1 GPNMB GPR135 GPR137B GPR143 GPR153 GPR157 GPR162 GPR39 GPR87 GPRASP1 GPRASP3 GPRC5A GRB14 GREB1 GRIN1 GRK3 GRK5 GRM1 GRM5 GRN GRPEL1 GRTP1 GSAP GSDMB GSDMD GSS GSTM4 GTF2E1 GTF3C3 GTPBP2 GTPBP4 GTSE1 GUCY1A1 GUCY1B1 GUSB GYS1 GZMH H2AC18 H2AC25 H2AZ2 H2BC21 H2BC5 HACD1 HACD2 HADHA HADHB HAPLN2 HAS2 HAT1 HAUS4 HAUS6 HAX1 HBP1 HCFC2 HCK HDAC2 HDAC5 HDDC2 HDHD3 HDLBP HEATR3 HEBP1 HELLS HEMK1 HEPH HERC2 HERC6 HES1 HES2 HEXA HHEX HIF3A HILPDA HINFP HK1 HLA-DMA HLA-DQA1 HLA-DRA HLTF HMGA2 HMGCL HMOX1 HNRNPA2B1 HNRNPAB HNRNPC HNRNPDL HNRNPF HNRNPUL1 HOXA3 HOXB3 HOXC6 HPD HPF1 HPRT1 HPS1 HPSE HROB HS2ST1 HS6ST1 HSBP1 HSD17B10 HSD17B11 HSD17B12 HSD17B2 HSD17B7 HSF4 HSPA14 HSPA4 HSPA6 HSPB3 HSPD1 HSPE1 HSPG2 HTR1E HYAL1 HYOU1 ICAM3 ICAM5 ICE2 ICMT ICOSLG IDE IDH3A IDS IER3 IFI27 IFI35 IFI6 IFIH1 IFIT5 IFRD1 IFT122 IFT25 IFT27 IFT52 IFT70A IGF1R IGSF1 IGSF6 IK IKBKB IKBKE IKZF1 IL10 IL13RA1 IL15RA IL16 IL18R1 IL1A IL1B IL1RAP IL21R IL3RA IL4R IL6 IL6ST ILKAP IMPA1 IMPDH2 ING4 INKA2 INPP4B INPP5B INPP5E INSM1 INTS1 INTS14 IPO9 IPPK IQGAP1 IQSEC1 IQSEC3 IRAK4 IRF1 IRF6 IRF8 IRF9 IRS1 IRX5 IST1 ITCH ITFG1 ITGA4 ITM2B ITPR2 IZUMO4 JADE1 JADE2 JADE3 JAK2 JCAD JHY JMJD1C JMJD4 JMJD6 JPT1 JRKL JUN KALRN KANK2 KANSL1L KAT7 KATNA1 KATNB1 KAZALD1 KAZN KBTBD11 KBTBD4 KCNA1 KCNAB1 KCNAB3 KCNB1 KCNC4 KCND1 KCNJ6 KCNJ8 KCNJ9 KCNK15 KCNK5 KCNK7 KCNMB1 KCNN3 KCNN4 KCTD12 KCTD20 KCTD5 KDELR2 KDM1A KDM4B KDM5A KDM5C KDR KEAP1 KHDRBS1 KHDRBS2 KIAA0319 KIAA0319L KIAA0753 KIF17 KIF18A KIF20A KIF3C KIFC1 KIN KITLG KLF13 KLHDC2 KLHDC3 KLHL12 KLHL2 KLHL21 KLHL23 KLHL24 KLHL9 KMO KNOP1 KPNA5 KRCC1 KREMEN2 KRIT1 KRR1 KRT10 KRT32 KRT6B KRT9 L1CAM L3MBTL1 LACTB2 LAD1 LAGE3 LAMA3 LAMB1 LAMC1 LAMP1 LAMTOR2 LAPTM4A LAPTM5 LARP4 LARS2 LATS1 LBR LCMT2 LCN2 LDB2 LDOC1 LETMD1 LFNG LGALS8 LGR5 LHPP LIG1 LIG4 LILRB2 LIMK2 LIN7B LITAF LLGL1 LMO1 LMO7 LPCAT1 LPGAT1 LPIN1 LRCH3 LRCH4 LRP1 LRP12 LRP4 LRRC15 LRRC23 LRRC32 LRRC8E LSM2 LSM3 LSM4 LSM6 LTF LUC7L3 LY6D LY9 LYL1 LYN LYPD3 LYRM1 LYZ MACIR MAD2L1 MADCAM1 MAGEH1 MAGI2 MAGT1 MAK16 MAL MALT1 MAMLD1 MAN1C1 MAN2B2 MANBA MANEA MANF MANSC1 MAP1LC3B MAP2K7 MAP3K10 MAP3K11 MAP3K12 MAP3K13 MAP3K4 MAP3K5 MAP3K7 MAP4K1 MAP6D1 MAP7 MAPK10 MAPK14 MAPK6 MAPK8 MAPK8IP3 MAPKAPK2 MAPRE2 MAPRE3 MARCKSL1 MARCO MARF1 MARK2 MAST3 MAST4 MATN1 MB MBTD1 MC4R MCC MCF2L MCM10 MCOLN1 MCTS1 MCUB MCUR1 MDFIC MDK MDM4 ME2 MED16 MED22 MED24 MED25 MED9 MEF2C MEF2D MEGF9 MELK MEOX2 MERTK MET METRN METTL25B METTL2B METTL4 MGAT1 MGAT2 MGLL MICAL2 MICALL1 MIER2 MINDY1 MINDY2 MIS12 MIS18A MKRN2 MLEC MLLT10 MLLT11 MLXIP MMP1 MMP12 MMP27 MMP28 MMS19 MMUT MNAT1 MOB1A MOCS1 MOGS MORF4L1 MPHOSPH9 MPI MPP1 MPPED1 MPRIP MPZL1 MPZL2 MR1 MRM2 MRM3 MRNIP MRPL12 MRPL13 MRPL15 MRPL3 MRPL35 MRPL42 MRPL9 MRPS11 MRPS16 MRPS31 MRPS33 MRPS34 MRPS35 MRTFB MS4A2 MSH2 MSL1 MSMO1 MSRA MST1R MT1F MTAP MTDH MTERF3 MTG1 MTHFD1 MTHFD2 MTMR14 MTMR3 MTMR6 MTOR MTPAP MTRR MTSS2 MUL1 MUTYH MVB12B MVP MX1 MXD1 MXD3 MYBL2 MYBPH MYC MYCBP2 MYL6 MYLK MYO16 MYO5C MYOZ1 MYT1 N4BP3 NAA10 NAA16 NAB1 NABP1 NACC2 NADSYN1 NAE1 NALF1 NANS NAT1 NBN NCAPG NCAPH NCDN NCF4 NCOA3 NCOA4 NCOR2 NCSTN NDC1 NDC80 NDRG3 NDST3 NDUFA1 NDUFB3 NDUFB5 NDUFC1 NDUFS8 NECAB2 NECAP2 NECTIN1 NEIL3 NEK2 NEK7 NELL1 NENF NEO1 NES NET1 NEU3 NEUROD6 NF1 NFATC4 NFE2 NFE2L2 NFIL3 NFKB1 NFKBIB NFKBIL1 NFS1 NFU1 NHLH1 NID1 NIF3L1 NINJ2 NIP7 NIPAL2 NIPSNAP3B NKAIN1 NKTR NLGN1 NLGN4X NMNAT2 NNT NOC3L NOD1 NOL11 NOL9 NOP53 NOS3 NOSIP NOTCH1 NPM3 NPRL2 NPTX1 NPY NPY1R NR1H2 NR2C1 NR2E1 NR3C1 NR4A2 NR4A3 NR6A1 NRBF2 NRG2 NRN1 NRSN2 NRXN1 NSD3 NSG2 NTAN1 NTAQ1 NTM NUCB2 NUCKS1 NUDC NUDT1 NUDT18 NUDT9 NUP160 NUP43 NUP62CL NUP85 NXF1 NXT2 ODR4 OGDHL OGFRL1 OGG1 OGN OGT OIP5 OLFML2B OPRL1 OR12D3 ORAI2 ORC2 ORC6 ORMDL2 OSBPL8 OSER1 OSGIN1 OSGIN2 OSMR OTUD3 OTUD4 OXSR1 P2RX5 P4HA1 P4HA2 PA2G4 PAAF1 PACS1 PAFAH1B3 PAICS PAK1IP1 PAK3 PAK4 PAK5 PAN2 PANK3 PAPOLG PARD6A PARP11 PARP3 PARP6 PATJ PAX3 PBK PBXIP1 PCBD1 PCCB PCDH12 PCDHB6 PCGF3 PCSK1 PCSK1N PCYT1A PDCD2 PDCD4 PDCD5 PDE2A PDE4A PDGFA PDGFRL PDHA1 PDHX PDK4 PDLIM3 PDPK1 PDPR PDYN PDZD7 PEA15 PEBP1 PEG3 PEMT PEPD PEX11A PEX12 PEX16 PFAS PFDN2 PFKL PGAM1 PGAP4 PGD PGF PGK1 PGLS PGLYRP4 PGM1 PGM3 PGPEP1 PGRMC1 PHB1 PHC2 PHF20 PHF3 PHF7 PHF8 PHGDH PHKB PHKG2 PHLDA3 PHLPP1 PHTF1 PI4K2A PIAS2 PIBF1 PID1 PIDD1 PIGB PIGF PIGL PIGO PIGQ PIH1D1 PIK3CA PILRA PINK1 PIP4K2B PIP5K1A PIR PITRM1 PKNOX2 PKP2 PLA2G15 PLA2G4C PLA2G5 PLA2G7 PLAAT3 PLAG1 PLBD1 PLCH2 PLCXD1 PLEKHA2 PLIN1 PLK2 PLK3 PLOD3 PLPP1 PLSCR1 PLTP PLXNB1 PMAIP1 PMVK PNKP POLA1 POLA2 POLD3 POLDIP2 POLE2 POLM POLQ POLR2A POLR2D POLR2E POLR2H POLR2I POLR3D POLR3F POP4 POPDC2 POPDC3 POSTN POU6F1 PPA1 PPA2 PPAT PPBP PPCS PPDPF PPFIA2 PPIA PPM1E PPM1G PPP1CA PPP1R14B PPP1R37 PPP1R8 PPP2R2A PPP2R5C PPP3R1 PPP4R2 PRAMEF10 PRC1 PRDM2 PRDM5 PRDX4 PRDX6 PREB PRELID3A PRIM2 PRKAA1 PRKAR2A PRKCA PRKCH PRKCQ PRKG1 PRKX PRMT5 PRODH2 PROM1 PROS1 PRPF18 PRPS1 PRPS2 PRPSAP2 PRR15L PRR16 PRR7 PRRC2C PRSS16 PRUNE1 PSD PSEN1 PSKH1 PSMA4 PSMA5 PSMA6 PSMC1 PSMC6 PSMD14 PSMD3 PSMD9 PSME1 PSME3 PSME3IP1 PSMF1 PSMG1 PTBP2 PTCD3 PTDSS1 PTEN PTGES2 PTGIR PTGS1 PTK2B PTK7 PTOV1 PTP4A1 PTP4A2 PTPN1 PTPN11 PTPN12 PTPN6 PTPRB PTPRF PTPRH PTPRN PTPRO PTTG1 PUM3 PURA PXMP2 PXN PYCR3 QKI QSER1 R3HCC1 RAB11FIP5 RAB1B RAB21 RAB26 RAB31 RAB3A RAB3B RAB40C RAB4A RAB5B RABEP1 RACGAP1 RAD21 RADX RAE1 RALB RAMP2 RANBP10 RANBP17 RANBP3 RANBP9 RAP1GAP RAP1GDS1 RAPGEF3 RAPGEF5 RARG RASA2 RASAL1 RASGRF1 RBBP4 RBKS RBM10 RBM14 RBM15B RBM25 RBM41 RBM42 RBM8A RBMS3 RCAN3 RCBTB2 RCL1 RCN1 RCN3 RDH5 REEP1 RELB RENBP REPIN1 REST RETSAT RFC2 RFK RFNG RFPL2 RFX3 RGL1 RGS1 RGS12 RGS17 RHCE RHOA RHOC RIDA RIMS1 RIN2 RING1 RIOK3 RIPK1 RMC1 RNASEH2A RNASEL RNF138 RNF146 RNF187 RNF220 RNF24 RNF41 RNF6 RNFT2 ROBO1 ROBO4 ROGDI RP2 RPA3 RPAP3 RPH3AL RPL17 RPL24 RPL26L1 RPL29 RPL31 RPL32 RPL35A RPL36AL RPL37A RPL39L RPL4 RPL41 RPLP1 RPP38 RPS13 RPS14 RPS15A RPS27L RPS3A RPS4X RPS6KA1 RPS6KA2 RPS6KA3 RPS6KA6 RPS6KB1 RPS8 RPUSD2 RRAD RRM1 RRN3 RRP12 RRP1B RRP8 RSBN1 RSF1 RSPH14 RTCB RTL8A RUBCN RUNDC3A RUVBL2 RYBP S100A11 S100A2 S1PR1 S1PR5 SAE1 SAFB SAMD4B SAMSN1 SAR1A SAR1B SARDH SBF1 SBNO1 SC5D SCAMP5 SCAP SCARB1 SCARF1 SCCPDH SCD SCG2 SCG5 SCN1A SCN4A SCNN1D SCP2 SCRN3 SCYL2 SDF2L1 SDHB SDHD SDR39U1 SEC13 SEC14L1 SEC23IP SEC24A SEC61A1 SEC61A2 SEC63 SEH1L SELL SELPLG SEMA3F SEMA4F SEMA4G SEMA6A SERBP1 SERP1 SERPINA1 SERPINB8 SERPINE1 SERPINE2 SERPING1 SERPINH1 SESN1 SETD1A SF3B3 SF3B4 SFPQ SFRP1 SFT2D2 SGCA SGCB SGCE SGSH SGSM2 SGSM3 SH2B1 SH2B2 SH2D3A SH3BGR SH3BGRL SH3GLB1 SHARPIN SHCBP1 SHLD2 SHQ1 SIGLEC8 SIGLEC9 SIGMAR1 SIL1 SIRT2 SKIC2 SKIC8 SKP1 SKP2 SLA SLAMF1 SLC12A2 SLC14A2 SLC19A2 SLC20A1 SLC22A17 SLC22A5 SLC25A1 SLC25A10 SLC25A11 SLC25A15 SLC25A16 SLC25A37 SLC25A38 SLC25A5 SLC26A2 SLC28A3 SLC29A2 SLC2A8 SLC30A1 SLC30A5 SLC31A1 SLC33A1 SLC34A2 SLC35B1 SLC35E3 SLC35F6 SLC37A1 SLC37A4 SLC39A14 SLC41A3 SLC4A2 SLC4A3 SLC4A7 SLC50A1 SLC61A1 SLC67A1 SLC6A11 SLC6A12 SLC6A16 SLC6A9 SLC7A1 SLC8A1 SLC8A2 SLC9A1 SLIRP SLITRK2 SLITRK3 SMAD3 SMAD7 SMARCA4 SMARCE1 SMC4 SMG5 SMNDC1 SMO SMPD2 SMS SMUG1 SNAI1 SNAP25 SNAP29 SNAPC3 SNCB SNRNP200 SNRNP70 SNRPB2 SNRPD1 SNRPE SNRPG SNUPN SNX10 SNX11 SOBP SOCS1 SOCS2 SOCS7 SORBS2 SORCS3 SORD SOSTDC1 SOX10 SOX12 SOX17 SOX2 SOX3 SOX4 SP100 SP4 SPAG1 SPAG5 SPAG7 SPAG9 SPATA2L SPG11 SPG7 SPIDR SPON2 SPRR1A SPRY1 SPSB3 SPTLC2 SQOR SQSTM1 SRC SREBF1 SRGAP3 SRM SRP72 SRPK3 SRSF10 SRSF3 SRSF5 SRSF7 SSBP1 SSBP2 SSH3 SSNA1 SSR1 SSR2 SSR3 SSRP1 SSX7 ST3GAL5 ST6GAL1 ST6GALNAC2 STAG2 STAM STAP1 STAP2 STAT1 STAT2 STAT6 STIMATE STIP1 STK3 STK39 STOM STRAP STRN STRN4 STT3A STX12 STX1A STX7 SUGCT SUGP1 SULT1A1 SULT1A2 SUPT16H SUPT7L SUSD4 SUV39H1 SYN1 SYNC SYNDIG1 SYNE1 SYNE3 SYNGR1 SYNPO SZT2 TAC3 TACC1 TACC3 TADA3 TAF10 TAF1A TAGLN2 TAGLN3 TAOK3 TAP1 TARBP2 TARS1 TASL TASOR TATDN2 TAX1BP1 TBC1D10B TBC1D15 TBC1D17 TBC1D2 TBC1D22A TBC1D31 TBC1D5 TBCA TBCB TBCC TBCD TBP TBPL1 TBR1 TBX1 TBXA2R TCF12 TCF15 TCF7L2 TCFL5 TCIRG1 TCN1 TCP1 TCP11L1 TCTA TDP1 TECR TEF TEFM TENT4A TEP1 TERF1 TERT TET3 TEX261 TF TFAM TFB2M TFG TFPT TFR2 TGFB2 TGFBR2 THBS2 THBS3 THRAP3 THSD7A THUMPD2 TICAM1 TIMM13 TIMM17A TIMM17B TIMM22 TIMM23 TIMM8A TIMM8B TIMP4 TINAGL1 TIPIN TIPRL TJAP1 TJP2 TK1 TLCD3A TLE3 TLE4 TLL2 TLR4 TM2D3 TM7SF2 TM9SF4 TMCC1 TMCO1 TMCO6 TMED2 TMEM109 TMEM126B TMEM140 TMEM147 TMEM151B TMEM158 TMEM168 TMEM183A TMEM184C TMEM208 TMEM214 TMEM222 TMEM242 TMEM50B TMEM70 TMEM74B TMEM80 TMEM8B TMEM97 TMLHE TMOD3 TMPRSS2 TMT1A TNC TNF TNFAIP1 TNFRSF10B TNFRSF11A TNFSF8 TNIP2 TNK1 TNKS2 TNPO1 TNRC6B TNS4 TOB2 TOM1L2 TOP1 TOP2A TOP2B TOPBP1 TOR3A TOX3 TOX4 TP53 TP73 TPD52 TPP1 TPX2 TRAF5 TRAK1 TRAK2 TRAM1 TRANK1 TRAPPC13 TRAPPC4 TRAPPC6A TRAPPC9 TREX2 TRHDE TRIM13 TRIM15 TRIM2 TRIM21 TRIM22 TRIM23 TRIM24 TRIM28 TRIM32 TRIM46 TRIM62 TRIP10 TRIP11 TRIP12 TRMT13 TRMT2A TRMT2B TRMU TRO TRPC6 TRPV4 TSC1 TSC22D3 TSKS TSKU TSPAN4 TSPAN6 TSPAN8 TSPO TST TTC1 TTC12 TTC17 TTC19 TTC33 TTC38 TTF2 TTYH1 TUBB TUBB2B TUBB6 TULP3 TUSC2 TUSC3 TXK TXLNG TXNDC15 TXNL4A TXNL4B TXNRD3 TYMP U2AF1 UAP1 UBA3 UBA7 UBAP2L UBE2C UBE2D2 UBE2E1 UBE2I UBE2S UBE3B UBP1 UBQLN2 UBR2 UBR7 UCHL5 UCK2 UFD1 UFM1 UGCG UGGT2 UMPS UNC13A UNC50 UNC5C UNC93A UNG UNKL UPF2 UPF3A UPK1A UQCRB UQCRC1 URB2 URM1 USE1 USO1 USP1 USP16 USP27X USP47 USP6NL USP7 USP9X UTP18 UTP25 UTP3 UTP6 UVRAG VAMP3 VAMP7 VAPB VARS1 VASH1 VAV3 VCPIP1 VDAC2 VDAC3 VDR VGF VGLL4 VIL1 VIP VPS11 VPS33B VPS41 VPS4A VPS4B VPS53 VPS54 VRK3 WAPL WASF2 WASHC4 WASHC5 WBP1L WDHD1 WDR12 WDR13 WDR18 WDR3 WDR33 WDR37 WDR43 WDR46 WDR47 WDR7 WDR76 WDR77 WDR82 WDTC1 WIF1 WNT11 WNT5B WNT6 WNT7A WSCD1 WWC3 WWP1 XPA XPC XPO1 XPO6 XPO7 XPOT YAF2 YEATS4 YIPF1 YIPF3 YJU2B YPEL1 YPEL5 YTHDF1 ZBBX ZBED5 ZBP1 ZBTB1 ZBTB22 ZBTB25 ZBTB3 ZBTB33 ZBTB35 ZBTB38 ZBTB39 ZBTB7A ZC3H15 ZC3H3 ZC3H4 ZC3H7A ZC3HAV1 ZCCHC2 ZCWPW1 ZDHHC11 ZER1 ZFAND5 ZFHX2 ZFP2 ZFP36 ZFPM2 ZFR ZKSCAN3 ZMPSTE24 ZMYM3 ZNF10 ZNF107 ZNF112 ZNF135 ZNF14 ZNF142 ZNF154 ZNF174 ZNF175 ZNF180 ZNF222 ZNF225 ZNF235 ZNF24 ZNF250 ZNF254 ZNF268 ZNF273 ZNF274 ZNF304 ZNF324 ZNF331 ZNF33B ZNF34 ZNF350 ZNF354A ZNF365 ZNF391 ZNF394 ZNF415 ZNF423 ZNF451 ZNF473 ZNF484 ZNF550 ZNF557 ZNF629 ZNF652 ZNF675 ZNF696 ZNF711 ZNF75D ZNF764 ZNF770 ZNF771 ZNF804A ZNF93 ZSCAN31 ZSCAN9 ZSWIM1 ZSWIM8 ZW10 ZWILCH ZXDC
